Gene lists read by software from the paper's tables and supplementary files (Rummagene). Names were converted to human gene symbols, whatever the organism studied; row order is not kept.

Genes (5): BAG6, C6orf47, CLIC1, MSH5, PRB3
Column: plants-11-01241.nxml--LG
Caption: were selected from the previously reported studies in Japanese plum [44] and peach [45,46,47,48] (**Table 6**)  Multiplex (Mp) design, SSR loci, linkage group (LG), fluorescent dyes, primer concentration (PC), PCR details and characteristics of the eight SSR markers analyzed in this studyG4G7G3G1G6

Paper: PMC9105337
